Paper: PMC12653173
Gene lists read by software from the paper's tables and supplementary files (Rummagene). Names were converted to human gene symbols, whatever the organism studied; row order is not kept.

Column: jpm-15-00548.nxml-Table_2-Gene
Genes (20): CD14, WNT11, NFKBIZ, PIM1, GZMB, IL12A, CARD11, RASGRF1, IL10, AFDN, BCL2A1, ARNT2, RUNX1T1, BID, NFKB1, STAT3, HSP90B1, TP53, RUNX1, IL7
